Source: Rummagene, which extracts columns of genes from supplementary tables. Genes are given as human symbols even where the study used another organism, and not in the table's order.

Genes (7): CYLD, ELK3, LGMN, MATN1, NDC80, NDUFAB1, RNASE3
Column: jimaging-07-00137.nxml--Projection
Caption: Table 1, Table 2, Table 3 and **Table 4**  Comparison using WS-PSNR (average values at 2K, 4K, and 6K)ACPAEPCMPEACECPERPHECOverall

Paper: PMC8404912
